Paper: PMC8397555
Gene lists read by software from the paper's tables and supplementary files (Rummagene). Names were converted to human gene symbols, whatever the organism studied; row order is not kept.

Column: OMCL2021-5520644.nxml--Gene
Caption: comparative 2-ΔΔCt method. The sequences of primers used for qPCR assay are shown in **Table 1**  Sequence of primers for humanNLRP3P2RX7VEGFAHIF1AACTB
Genes (5): ACTB, HIF1A, NLRP3, P2RX7, VEGFA
